Paper: PMC11101566
Source: Rummagene, which extracts columns of genes from supplementary tables. Genes are given as human symbols even where the study used another organism, and not in the table's order.

Column: 784_2024_5698_MOESM2_ESM.xlsx-Supplementary_Table_2-Unnamed_1
Genes (1888): WDFY3, KALRN, AFF2, ITSN2, HES1, DGKK, WDR75, PGP, LRCH2, EGR4, FGD1, UPP2, DSCAM, SETD6, JCAD, MEX3D, CHD9, PDE3B, BIRC6, FCHO1, RBM26, COQ3, CPNE7, DHX32, ANK3, UBFD1, BRD1, AOAH, FSIP1, MTMR6, XYLT2, HPS5, EPG5, LTV1, DRC7, MCF2, REG1B, MMRN1, INPPL1, TEX29, GAS6, CYTH3, GBP4, TRA2A, RIMS1, ALLC, UQCC5, PRTG, NFXL1, MFN1, MYPN, QSOX2, WNT8B, TAB1, LGR5, CUL7, SAAL1, RGPD1, ANXA4, MUC2, SHPRH, NEK1, KIF4A, UTRN, NPFFR2, TREM2, DNHD1, LCK, COX15, PDS5B, WDR87, PRAM1, TIMM13, CSDE1, PTPRS, DOCK1, CALB1, CIAO3, SPG7, KCNB2, CCNB3, FKBPL, CD81, ADARB2, MATR3, FKBP6, CATIP, DCTN2, DDX4, LARP7, MORN3, INSM1, ORC1, OBSL1, TXLNG, HMGN1, ATG9B, CHD2, FKBP4, PROC, MEGF8, PALM2AKAP2, POGZ, FBLL1, UST, CSF2RA, PLCG1, DGKH, GRHL3, CNN2, HINT1, IRAG2, FARP2, ENPP4, SULF2, MAGI3, OLIG3, CEP95, RHOF, RHEB, RBBP8, C1R, KIF24, GNPAT, IL2RG, NPAP1, SUCO, TAF4, XPO5, ERH, MTMR3, DELE1, FHOD3, ANXA5, XRCC3, PGM1, SMG6, DGKE, ITIH4, DPF3, PDE6B, XPO6, GON4L, MT-CYB, BMP3, IGK, PSD4, DUOX1, DPP10, DDB2, THAP2, CLUL1, ACSM1, CD47, WDR18, ZIM3, FGD3, ZZEF1, SLF2, LAT2, ALG5, OTUD3, CHD7, BTC, NOBOX, DDX56, OFD1, LHX1, PTCD3, PTPRU, TAF10, DNAI7, HELT, RRBP1, AHSG, UHRF2, XYLT1, NPHP4, MTM1, RAC1, NDNF, CREM, OR6N2, USE1, PTPRJ, FBXO4, ASPA, ASAP3, RNASE8, SRRM2, MORC3, C11orf65, MYOM3, PLCE1, SPRTN, TAF8, ADAR, ATP7B, KDM5D, CDC7, EXOC2, HSDL1, HINFP, BCAR3, REM1, NAA25, EIF3A, DAAM1, SRCAP, FREM1, RDH5, GMIP, TNPO3, MYL11, KNSTRN, PRR36, ALG13, MACF1, PROX1, SAMD9, AKAP3, RECK, PTPRO, LAMA2, RIPK3, MORN5, BEND3, P2RX3, JAK1, NAGPA, EPHA8, HOOK1, WASL, EPPK1, RNF40, SATL1, NCOR1, LDHB, CBR1, VPS36, MLX, RAE1, LRP1B, LARP4, ABCA8, ARMC9, AHI1, SYNJ1, SHOC2, RSRC2, ATG2A, LCE3E, BMP2K, SON, PRAG1, WIPF2, EYA2, TMC3, MEPE, DTX4, POLI, ING2, DDX5, DDX31, PCNT, MYOZ2, UNC79, CSTF3, RGS2, QSER1, ZFP91, SKIC2, CHKA, RORA, SNX32, CDK17, HAMP, MPP4, FUS, MIER3, ZMYM4, COPG2, BCOR, PDE1C, NUDC, ZNFX1, KLHL6, STK35, OVGP1, ABCA5, U2SURP, FBRS, SSX2IP, ADCY3, TUT4, TOE1, MRS2, ZFAT, CALCR, MTMR8, POMT2, ABCB4, PDE1A, MAP4, RNF43, TPM3, CPSF1, OGFR, VPS11, TDRD6, RWDD3, PCDH9, HMCN2, ACAP3, DUS2, WRN, SUN1, TET1, PML, CLIC6, MRC1, DSEL, ZNF77, PRDM9, PTPN2, NXPH1, UBL4A, TPRX2, IGIP, FBXO10, PTAR1, RAB3A, POSTN, OGT, GTSF1, DTWD1, RNPC3, TET3, USP9X, ETFB, AP2B1, NT5M, TPM4, TCEA3, FBLN2, CAMP, MAPK3, ARAF, SHOX, PIGO, DHX38, PARK7, SESN3, SPICE1, DHH, SACM1L, RPA1, SPECC1, TADA3, TTLL6, TNS2, STN1, TEX55, PHF2, CPNE6, FBXL7, ZEB2, EGFR, BAHD1, PPIA, GRK4, OLFM4, PHF20, HECW2, NAV3, ZFHX3, TUBGCP5, FANCA, USP2, BPTF, LRRC7, HDAC1, UBE2C, CHD1, PGAP1, WDR88, STT3A, HSCB, MAP10, AUTS2, CDC40, ILF3, MISP, DHX15, ARID2, REST, EIF3M, TICRR, FAHD1, ENTR1, EVPLL, NUBP2, ASGR1, FGF18, RSBN1, PRDX6, MBP, GRM4, PBRM1, COG8, KDM4B, RASA1, CWC22, DOK1, AMZ1, PLOD1, TRRAP, DNMT1, GGA3, IL20, FABP9, APOL6, GDF1, OR2T6, PATJ, TRPM5, SNX25, FANCI, TBCK, MPND, XCR1, CILP2, NRIP3, FNBP4, BAZ2B, SLMAP, WSCD1, DNAH9, XRN2, BCO1, ERAL1, SRY, SYT5, CRIM1, ZFP30, ERAP2, CLCC1, FRYL, KMT2C, WDR43, APLP2, VLDLR, INTS10, SNX7, THAP5, MIPEP, SRSF8, MTUS1, ELK1, DDX3X, ESRP2, MN1, ADNP2, COG5, MYOM2, TTC22, PI4KA, BRWD1, MUC19, MYRIP, CTDP1, NOL12, FMNL3, HADHA, GPAT3, SP110, NVL, CLCA4, TRIOBP, ISYNA1, MLST8, MARK1, DCAF1, VCAN, SAXO1, SERPINA1, MNDA, PCSK5, SEBOX, TENM3, EIF3G, CUL1, CUX1, CDKL5, NPTX2, C21orf91, NRK, ZC3H6, APOC2, PTGIS, QSOX1, STON2, FXR1, NBN, NOP14, HIF1A, RPF1, NSMCE3, NOL4, MED27, DDX1, SOCS6, KNG1, SPAG7, ABCG2, SFPQ, PLD4, PSD3, VAV3, ABCB5, SGK3, TKT, DLL3, PLB1, ACTL9, HLA-DPA1, NIPBL, PCBP3, PIRT, CLIP2, PRR12, BDP1, MMP20, SAXO5, TDRD9, WDR44, RTF1, SSBP1, ADH7, MXD3, DNA2, CCPG1, NF1, MYH7B, MTREX, VCAM1, SHPK, CUL3, SERPINA3, PANK4, TTLL7, USPL1, OR1D2, PMS2, KMT2E, NR1H4, ZNF32, RNF31, IDI2, FOXG1, IKZF3, ROBO1, EVL, CIZ1, ATR, CCAR2, UBE2H, HPDL, TRMU, SUPT20H, DRC3, CEP70, RAD9A, RNF8, GANC, PIN4, HYLS1, GATA6, TIAM2, OPLAH, CENPA, HIP1, IQCH, GSTM2, NRG2, HEXB, EPAS1, EP400, CAND2, CMTR2, PNRC1, NELL2, ADRM1, ALDOA, ATG9A, ERN1, LAMA1, RIPK1, KIF27, KISS1, MUC6, AP1B1, AKAP9, UFL1, PLPP1, SKIC8, DGKD, APC2, TFPT, CHD6, STMN3, MIX23, PBX3, DDX55, XPC, GLOD4, TCP11, MMEL1, MIB1, REC8, CPT1A, H1-0, PPARG, KIF5B, FMNL2, XKR6, NOL6, ERCC5, MAPK8IP3, PGK1, SMIM1, RCN1, CEP85, SVEP1, PARPBP, MTA1, CBX4, GGT5, DNPH1, PARD3B, STX8, PGBD2, ROBO3, DDAH1, RTEL1, ACACB, SOX15, PPOX, COPS7A, CIRSR, CTSE, CYLD, HBEGF, LMNA, TTLL5, TTF2, LAMB4, AP3S1, SPECC1L, PER3, TRDN, ELOA, TEP1, ETAA1, SRRD, HEPH, RNF6, IRF5, NLRC4, HAUS6, TDRD7, ERI1, CBR4, ORM1, ERVMER34-1, CD248, GBF1, TYK2, UBE3B, MCAM, ANO1, EXPH5, ARSH, NWD2, FOXP2, ZGRF1, HACE1, GCN1, MYO10, LCNL1, WNT3A, PDK2, PREX1, SRP68, ITGAL, CDC45, OVOL1, SNAI2, SNX19, EVPL, GPRASP1, ECT2, RRP1B, PPM1A, GANAB, MAPKAP1, GRHL2, SSRP1, P2RY2, KAT5, IFNG, DLD, LRP2, PSME4, SCN7A, IGF2, ZFP62, CKAP5, RORB, KLF13, SPACA5, KMT2D, WNT5B, MYH3, BUB1, RBM4B, GRM3, SDF2, PLK2, PDE2A, GLDN, SNX1, MTA3, LAMB1, LIFR, ETS2, JAG1, CENPF, ASPNAT, RFX8, PCIF1, CLIC1, KDM5C, MYZAP, DCLK3, FZR1, DBNL, PLCB2, SANBR, LY75, SIN3A, TDRD5, RFC4, CASP8, CFB, FBXW8, ABCD2, CSF1, MTO1, PSMG1, CNTN4, RAP1A, GCFC2, CDCA7, OSBP2, ISY1, SRRM1, PADI2, RRAGB, ANXA6, FBH1, ZMYM5, PHAX, ASXL2, MEI1, SDE2, CNGA2, PDZD8, KLHL8, MBD1, INO80, FSCN1, NBEA, KCNQ3, ZNF83, KMT2B, IL17A, FGGY, ZEB1, RBM22, STX19, TENM4, LAMC1, MCM3, LDHD, WDR3, KIF15, PCDH8, PLD1, ZNF80, DSC3, COPB1, GAB1, ZNF26, BAZ1A, EFEMP2, HECW1, BSN, FSIP2, FSCN2, CNGA3, RGR, APOA4, FLNB, NLRP6, NALCN, CTSG, TRPM7, KMT2A, GPRIN3, APOC3, SOX18, MFF, ERBIN, PAN3, MYH9, RPTN, LYST, MYPOP, EPC1, TTYH2, RECQL5, PTPRC, VAPB, OARD1, CHDH, CAPZB, HERC6, IPO13, ZNF35, ELP5, TRIM9, CD4, SCN3B, LRIF1, NFKB1, PADI4, GBP1, CFHR5, PEPC, AMHR2, OTOF, CEP78, SNRK, MYO5A, FOXN1, LRP6, LDHA, FBF1, OTUD5, XIRP2, PARVB, NLRC5, ACBD7, TSBP1, MACC1, FCAR, RNF10, OSR1, RTN4, RBBP6, GRAPL, MAML3, NUCKS1, AP3B2, ZIK1, TMF1, PMF1, SGCD, BNC1, RIPK4, BBX, SASS6, DPP9, KNDC1, F13B, TLR6, MAFB, HNF4A, HGS, TSSK1B, NLRP8, OCRL, DOCK5, CGNL1, MED12, CENPE, CCBE1, PSMD8, PARP2, ITPR1, MAST2, MSTO1, PRDM2, BSPH1, M1AP, PALB2, ADAM8, BNIP5, POC1B, PRDM7, UBA1, CNDP2, FOXO4, OMD, ATG13, PHF3, GNL3L, UBA6, AGPS, AANAT, HDDC3, TJP2, NR1H3, MFN2, CFLAR, ANLN, SYNC, HOMEZ, CNTN2, TTC7B, ZFHX4, REPS1, BMAL1, SIDT1, THOC5, PRORP, SYCP1, KCNJ6, NEFH, YDJC, TGIF1, IPO5, RGS22, IRGQ, ELFN1, EMC7, MLXIP, E2F2, MYOC, SSPN, CSPP1, ECE2, RBM23, NEFM, RAB13, BTAF1, RAB5B, TIAM1, ASCL3, IRAK2, FOLR1, PTCRA, ACAP2, BLOC1S1, MPP2, ACADS, SALL3, SETD2, PILRA, FNBP1, AIFM1, ZXDC, TRAK2, DNAI4, PRRT3, XRCC2, ELF3, ZIC4, DOCK7, CMYA5, KIF6, SPEN, SCRIB, SRSF6, CSMD2, DMAC2L, ABCC4, ITIH1, SENP6, CEP68, ASB17, NUP58, TAL1, RFC1, FTO, GPR34, MICU1, CHID1, WHAMM, SPG21, AVEN, TGM5, SPTBN1, KIF14, NHS, TOMM6, PDPK1, EDN1, TNKS2, TPR, APOL3, GINS4, SCMH1, C6orf58, STAB1, MIA2, SCN8A, SCEL, IFT54, CHIC2, RBMX2, RGS11, ZNF44, CRTC3, TYW1B, HK3, FBXO24, SMC6, EPHB6, ZNF41, HFM1, ABCC5, GPD2, RMND1, RGN, IFT88, TLK2, OVOL3, MAP1S, PEX3, MTF1, BECN2, MYO16, RFFL, FBN3, ZNF12, NUBP1, RPAP1, MBNL1, SYT9, TELO2, ELP2, TRAK1, KCNH3, SDSL, ALK, BSCL2, TMC8, MKNK1, PIF1, LUM, CHST9, VWA3A, NEDD9, DCK, TRPM3, CPTP, APOH, C2CD3, SND1, GSTO1, LDHAL6B, PALD1, HARS1, ABTB3, ARL4A, OR8S1, KIF4B, FRS3, NEMF, JAG2, GP5, NR1D1, PCP4, RTN3, TEK, RYR2, PRELP, PGAM1, ATM, LRIG3, UBE3C, YPEL5, FAS, MAGI1, CKS2, TEX38, CLCF1, WDR47, VPS54, HMMR, ACTN4, SOCS7, OTOGL, AZIN2, MMP24, POLR3C, DGUOK, ZNF57, CPLX3, VPS41, MYO5B, LZTS3, TMOD2, MPDZ, MID2, GDF10, LMTK2, DHRS7, GREM1, LMNB2, DEFA5, DDX42, NWD1, TMEM9, CRHR2, KIF1B, PRSS16, WIZ, TNIP2, ST18, BTBD7, CDC42BPB, ECE1, DRC5, NOA1, DEUP1, DDX46, CENPH, PPRC1, TNXB, ZFR2, TTI1, EEF1A1, FNDC8, EPB41, MDFIC, PPIG, KCNH1, DDX20, MAS1L, SHC4, MYH11, MAF, SNX13, MEP1B, TTC14, PTPRK, EEA1, MUC16, GLI3, GNS, FHAD1, LRP1, SCAF4, DPEP2, PKN2, APOD, SUSD2, MTX1, SNTB2, ETV2, A1BG, UNC5C, FGF4, ZNF2, HERC2, UBN2, MYO1F, RADX, REV3L, COQ8A, HYAL2, SMC2, GNAZ, POP1, TONSL, IFNE, CLK2, ODAD2, MSGN1, SYNE2, MAFK, IL12A, CCNO, NFKBIZ, CNMD, LRP12, TEKT4, GKAP1, PHTF2, SPDYA, HCN3, VPS53, TDRD1, TRIM24, SGSM3, LIAT1, DPP3, ATRX, UBE3D, AJM1, FANCC, NRM, LTBP1, RPN1, ARPIN, SSX3, DLG3, HUWE1, SPRR4, BAZ1B, HBB, CCNE1, SPOPL, OAS2, KLHL3, LGI3, PTPRF, TIMM50, TFRC, HYDIN, VAT1, SCN3A, CCL21, KDM3B, MYO3B, SELENOP, NCK2, SOS1, ABCC8, MYH14, TEF, SOX7, ERO1A, AMPD2, SYCE1, PTGFRN, CD244, VWF, ICE1, UBE2O, CRY2, H2AL3, WDR35, MED30, FRMD6, CDK8, CROCC, UBTF, ADGB, GLCE, PPIL4, ATL3, SMCO1, NPR2, TRIM2, UAP1, FHL5, ZNF592, TMC5, DDX50, NAT16, NTF3, TRIM3, KDM5A, UBR1, FOXP3, RAB9A, KDM5B, RP1, TSC2, FAT3, FZD1, TAOK2, ASXL3, ANXA1, RAB7A, SCRT2, TRA2B, KLHL1, PLCB1, GNRHR, DCT, CCAR1, MSTN, RREB1, KDM8, FYB2, ELOB, WT1, WASF3, WASF2, GRID1, H2AZ2, XRCC5, CILP, ARNT2, UBR4, MYRF, AMACR, HDX, SOCS3, KHK, FBN1, GSTP1, TAOK1, PSMD6, ASPDH, P3H2, ADCY1, HRH3, ADIRF, APOB, CEP89, PEBP1, TSSK2, GORAB, BRWD3, WDR97, SHC1, RPRD2, SYNE1, DLG5, MDN1, LAMC3, SOS2, ATG2B, PHRF1, THRB, ABCA7, DAZ3, ZMYM2, CAP1, ACSM3, DLL1, TCF20, IQCF5, RBM7, HPS6, TCAF2, FER, LIAS, DCTN4, ARC, OR8D2, ELP4, TAF15, TMX2, CRTC1, FRAS1, KCTD1, CEP57, UTP6, ASAP2, NAV1, OR9G4, SNX3, DNTT, SAFB, MCM6, LEPR, ARAP2, ZFTA, IPO8, THAP9, WWP2, PGS1, UIMC1, BARD1, NRAP, PIBF1, RGS5, CHAF1A, ODAD3, KCNB1, WSCD2, IDH3A, ARF5, RAB3C, SMYD5, SULT2A1, PDE12, EXO1, KCNC1, CDYL2, MEFV, SBF1, CLIP3, DOCK8, MAMDC4, JDP2, APOA1, FBXO6, CPSF4, NUB1, CD247, ARMC5, TTLL4, HCN2, MASP1, WDHD1, GRSF1, SUPT16H, EMG1, MSH2, NLRP3, CLVS2, NCOA7, RHOC, ZNRF3, DYM, MAST4, ANXA2, TIPIN, BANK1, BTBD8, NBPF3, MTG2, ZPBP2, ABHD2, DNM2, GET4, HPF1, PRKDC, RXRA, THOC7, MAP1A, BAZ2A, HBG2, FAIM, KIF25, PDIA4, TLE2, MTOR, PAF1, MXRA5, MROH7, CLIP1, FLII, FLT3, FABP5, H1-10, DHX37, FANCB, RBMS1, JAK3, FCRL2, ABCF1, IL7R, SLC30A1, MYSM1, ARCN1, HK1, LRCH4, PTGR2, ADPRH, UPB1, SLIT1, AVL9, PIGA, AAGAB, SPAG1, TTYH1, VWA7, CIP2A, TPP1, PXDNL, LHX2, ECPAS, WDR17, TXNRD3, SNX14, CHD4, SRRT, IL12B, MAEA, CD3E, RBCK1, SMC3, FRMD7, HNRNPU, FBLN5, ANK2, GNAI2, INTS5, NAF1, PSD, S100A6, IMPG2, UBAP1, TUSC1, SLC25A6, SLC30A6, BRCA1, EPS15, LDB1, IRS1, POLR3D, RIC8A, SMOC1, ADA2, EAF2, SURF2, CDK9, PDIA3, P4HB, ZFP82, ERBB3, DDIAS, RAB12, LAMA3, USH2A, APOA2, C9orf78, INSR, MIER2, MAU2, DUXA, ALPK2, LIX1L, GCNA, OR6B1, PDZD4, MTCL2, CDC5L, PXK, SETX, NALF2, SYNJ2, KIF1A, AKAP4, NGDN, DACH2, KDM3A, MOBP, PID1, SP100, TERT, RTL9, DPPA4, IL37, PELI2, AGRN, DKC1, NAIP, NIN, GRIK2, ASPM, VEGFC, CTR9, FNIP1, ANO3, GLDC, LIMS1, SSH1, CCR7, GRN, SP4, BID, PRDX1, UBN1, HNRNPM, SCIN, GDPD2, TTC13, MLLT6, PEX10, CRACD, CDK18, SPIN1, RMI1, CBARP, PDE1B, USP9Y, TTK, BFSP2, PSD2, DHX36, ELP3, MORC2, WWOX, LIN9, THBS2, DMAP1, TET2, CCL24, SCLT1, SLC24A3, MYO7A, PSME3IP1, CLIP4, REV1, ATOH1, ASPH, BRCA2, IP6K2, SPAG5, ZBTB5, RSF1, E2F8, CLSTN2, CETP, ADARB1, TOP2B, RSPH3, MCM2, ZFP69, TRIP12, TNS3, LGI2, TENM2, DBF4, MCTS2, ATF6B, RYR1, HRH4, OGA, FAT2, DDX10, NADK, POLR2A, ACTG1, SCN2A, ECM1, CYP21A2, IDUA, DLG2, PTPRN, WDR7, STX17, ARIH2, RIGI, CD27, TIE1, TASOR, UTP20, TTC12, PYDC5, XRN1, CDKL3, POLH, H1-7, AFF3, CHD3, ATE1, ZNF91, DAXX, RIMS2, SSH2, TPM1, LSP1, WNT7B, MAP9, NCOA2, ARMC3, PHIP, BUD13, DCTN1, CCNL1, GNAT1, VSIG4, ABCF3, CCP110, HOOK2, TMC6, NSD1, ACSM4, FMN1, LDHC, TEX9, KHNYN, ERCC3, MLF2, GPD1L, ESRRA, AACS, CAPS2, VCL, RECQL4, FBLN1, MROH5, WNK2, ATRN, LAMA5, KIF22, KRIT1, AKT1, KCNN1, NFX1, ILKAP, CCDC9, ALPK3, PSMG2, ERF, ACRBP, ANKAR, CMBL, CYTIP, KSR1, TLN1, GRM5, HMCN1, PRDX5, INVS, BIN2, PTCH2, CGB7, USF2, TERF2, TRPM6, AMT, IER2, EFHB, ZBTB4, FLNA, TXLNA, TBCA, CCDC88C, AFF4, GFI1B, APMAP, BBS9, TMC2, SMYD3, OR6P1, FBXO43, TFB1M, PAGE4, PURG, COPB2, NONO, PHAF1, CDT1, CD19, AZGP1, TPST1, VPS25, MOCOS, RTL3, MCM7, P4HA2, IFT81, WNT2B, MCM3AP, ARSL, ACSL1, ULBP1, MUC21, ENPP5, PTPRM, BICC1, AKAP1, HSPB1, FANCM, HBD, ESM1, MZF1, IFIT5, QTRT2, STRN4, OCLN, HAO2, GGPS1, LPIN1, COL4A5, SSUH2, ITIH2, EDC4, KNOP1, ITPR3, CPEB2, EPHB4, ESR1, PRR5, COTL1, ZFR, DDX59, MYOF, PRRG3, NAGS, MYB, TBP, GOLM1, PSMD3, ZFP2, P2RX2, PPID, BEST1, STIL, SGPP2, TEX14, HFE, BRD8, CNTN5, RBM27, PRDX2, NRDE2, OBSCN, TMTC1, TCHH, TSN, KLK7, CEP83, VDR, SYNE3, DIP2B, ALPK1, RBM5, PER1, DNAAF2, SGSM2, TOR3A, ZFYVE19, FN1, PARL, FGD6, ECEL1, IGSF3, GLYR1, MAP2, GP1BB, CCN6, UBR2, NCF2, TTC9B, PPM1E, SALL4, PCID2, AXIN1, WDR62, TRH, NEK5, MOV10, BPNT1, SMAD7, TRPV6, TOP2A, XDH, ZBBX, LUZP1, TMA16, GRM2, EPCAM, SLBP, PLEC, RIOX2, CALR, GPAM, DEAF1, TECTA, AMPD3, PTK2, ALDOC, TEX35, SNX4, C1orf116, UNK, ACSF2, TACR2, MTCL1, C2, MEP1A, TFAM, ABCA4, PDE9A, ADCK5, TRIO, AIMP2, LRRK1, SLC44A5, KIAA1217, TDRKH, DIDO1, SLU7, THBS4, UBQLN2

Column: 784_2024_5698_MOESM2_ESM.xlsx-Supplementary_Table_3-Unnamed_1
Genes (607): SERPINA1, PDE9A, FCF1, EIF3G, PARPBP, CLK2, LTC4S, ABCD2, TCIM, RAC1, MYOC, APOA2, EDIL3, TPM1, PRAG1, DCAF5, UBA1, NCKAP1, AHI1, ECPAS, PICK1, MUC19, SGPP2, NELL2, OLFM4, NLRP3, NVL, TLN1, MMS19, UIMC1, MBL2, DRC5, SF3A1, KIF4B, TEP1, CDC42BPG, WHAMM, INTS7, CEP89, ACBD7, MEPE, MYB, IQCH, ANXA5, TTLL5, KISS1, SYNE1, DCK, ACTL9, RSBN1, NPTX2, COG4, LEPR, SMC3, RRAGB, GRID2, KIF14, TMED6, MYZAP, ZNF91, MROH7, CUL1, TUT4, SLC25A6, CHP1, ASB2, IGSF3, UBE2O, TMOD2, TTYH1, LCNL1, E2F8, SSH2, THOC7, HOOK1, AP4B1, KCNQ3, PADI2, CCL24, BEST1, KRIT1, TMC6, DSCAM, MED1, LIMS1, XIRP2, PARP2, SACM1L, BNIP5, VCL, EVA1C, NXPH1, PCDH8, MEI4, SKIC2, APOA4, SPECC1, ODAD4, ARL4A, CIRSR, CEP83, F11R, DLG5, COPG2, MACF1, FBXO4, GNRHR, TTI1, TERF1, SLIT2, CD3E, AMER1, WNT3, ESM1, NPAP1, HECW1, LRP1, GSTM2, TET2, RET, PA2G4, HCFC1, ZBED5, VDR, TOP2A, WRN, RGS22, WNT1, TJP2, VPS53, ST18, RNF10, SPMIP10, RPA2, MAFF, BBS5, RSRC2, SHPRH, TAMM41, GAK, CYP21A2, PGS1, RUFY4, ZNF76, MCM2, DFFB, ARMC5, ARAP2, TTC14, GLA, ECI2, NXF1, DENR, IRAG2, PALM2AKAP2, MYO5A, LUM, ZC3H6, GET4, RBMX2, IPO8, MRC1, MEX3A, PDPK1, KNG1, TTF2, ABCA5, RGSL1, MED12, UBN1, ATR, KIF22, APEH, GGPS1, HNF1B, DLL1, NEMF, GBP1, SNRK, FOXP3, FMNL2, DMBT1, TRPM5, BSPH1, COPS7A, RUFY1, DDX25, HPS6, MRC2, PLK1, PDE1B, ZNFX1, ACTG1, GNAI2, DNA2, DDX60, TPR, FOXN1, NRIP1, TIMP1, PAF1, MUC2, ALG5, ADH7, SBF1, SURF2, ARAP3, FMNL1, ATG13, ARSH, EVPL, DNM2, BPTF, SAGE1, ZEB1, LIMD2, HBD, SRRM5, VLDLR, TAL1, ATP9B, IFNE, ANXA1, ADCY9, BIVM, ATL3, FBXO15, COCH, RAD50, CMYA5, CSF2RA, ZEB2, TET3, DEFA5, NIM1K, PPM1A, FER, NSD3, PDE2A, SPAG5, BNC2, PDIA3, CSMD2, SERPINA10, ESR2, CRY2, ACRBP, PACC1, ALMS1, RPF1, IGK, EEA1, ARPC4, PRRG3, MORC3, DACT1, ROBO1, SNX3, ORC3, RBM23, TENM3, PGP, BICC1, AANAT, USP9Y, GCC2, BRD1, A1BG, NTF3, CERKL, DLD, AP2B1, UACA, BSN, NOLC1, SLTM, NSD1, ALYREF, S100A6, ZFX, LAMA3, HERC2, TMC8, DSE, LSM12, LENG8, NEURL1, BRCA1, SETX, TENM2, FANCA, NIPBL, BRWD3, KCNH8, MUC16, VEPH1, DNAAF2, GSTO1, ZNF32, SDC1, CDC45, CEP85, ANXA2, MXRA5, ZDBF2, DNTT, PNRC1, GRM2, DNAI7, LY75, SUN1, TRH, SCN2A, RTF1, PTPRG, FBLN2, KIFC3, PURG, NAA25, GDF10, IQCM, FNDC1, TAF1, HBG2, MTMR3, APOA1, THAP9, SDE2, OFD1, ITIH2, ATP7B, HBB, PDE1A, CTSE, NOP14, ITPKC, ZGRF1, ARID2, PHTF2, LHX1, RECQL5, PCNT, ANO8, SPEF2, RAB19, XPO5, CCAR2, TNXB, RAB3C, MARK3, HDAC1, TNKS2, SYCP2, SLC44A2, CD209, PTPRO, ADCY8, XYLT1, S1PR3, MZF1, YPEL5, OR6P1, KCNJ6, ROR2, MISP, PPM1E, TUBGCP5, BUB1, ZNF80, BMP2, PAK1, SPAG1, ATRX, PDE12, SOAT2, KLF3, LY86, DPF1, CENPE, HGS, RRP7A, CNGA2, APMAP, MASTL, HHLA1, ARFGEF1, NFXL1, GCC1, SERPINA3, DIP2B, ALDOA, NUB1, KDM5A, RBM22, HRH4, NINL, ADARB2, KCNJ3, TNS2, UBTF, ENPP3, SLC25A30, FMO3, RPRD2, UBN2, SMG6, PRELP, RAB12, MIPEP, TMTC1, ZNRF3, SAXO1, HMMR, CMBL, KIF4A, MPP4, KDM2A, DCAF1, MAGI1, TIMM50, JAG2, KLHL8, TRPM3, KIF1C, BPNT1, RRBP1, SCN9A, ARL10, CDKL5, DGKQ, PTTG2, SAMD9, PBX3, ISYNA1, CTR9, FNIP1, MCF2, MRS2, ZMYM4, EFEMP2, SET, MIER3, TICRR, NOBOX, VSX2, PGM1, WDR3, RASA1, CD109, C18orf54, CENPH, TAOK1, CAP1, JAK3, PARK7, PAIP1, HOOK2, CHD7, MYO1B, KNDC1, KMT2D, PRDX2, CKAP5, FSTL5, INSM1, CHERP, ERBIN, C6orf58, CCAR1, SNX7, TLR6, TDRD9, CD244, ADCY7, ZNF17, MSH2, GMDS, NBAS, KCNH3, ABCA8, KALRN, TAF15, ALDH5A1, PHF6, DDX42, CAPS2, STAC, TRIP12, GPD1L, EPB41, NF1, PPIA, ITPR1, PRAM1, MIX23, PREX1, ARMC3, ZNF592, IRF5, THAP2, LATS1, PAEP, HSCB, EXTL1, ORM1, DRC7, SLC18A3, MIER2, CLCC1, ARCN1, PRDX1, WNT7B, TEX36, PLIN1, ARSL, TDG, LRRK2, APC2, ZNF35, GBP4, STK35, AXIN1, DBP, XAGE2, INSR, RUNX2, EXOC1, TRIP10, IRS1, MEOX1, WDR45B, RYR1, ATF7IP2, PALS2, TTC3, KIF5B, BCOR, NUDT3, APOL3, TPM4, MLKL, SS18, ERVMER34-1, POGZ, CLCN3, SPIN1, RIN2, HHIP, GNS, FHAD1, COA8, NLRP4, TPRX2, KIF24, BCAT2, OR2L8, IFT27, STN1, ABCA3, ACSM5, MMP20, RAB29, GREB1, NOL6, CIAO3, FEZF1, ELMO1, RGPD1, BCL6B, NPHP4, RGS5, PCGF6, KIF19, PLEC, DOCK2, USP9X, TET1, RAG1, IQCE, ANXA6, RHOC, LIX1L, CHD3, HIC2, MYO7A, FBN3, ATG2B, ORC1, CCBE1, MAST2, KMT2B, MAP1A, KIF1A, OPN4, MAP4, CEP57, NCBP3, BCR, MUSK, YLPM1, SSX2IP, PRDX6, ANK3, NUCKS1, BRWD1, SMCO1, MYRIP
